Source: Rummagene, which extracts columns of genes from supplementary tables. Genes are given as human symbols even where the study used another organism, and not in the table's order.

Genes (13): ADRA1A, ADRB1, ADRB2, CALCRL, CHRM1, EDNRB, GRIA1, GRIK4, NMUR1, PTGIR, RXFP1, S1PR1, VIPR1
Column: JCMM-23-5600.nxml--DECEG
Caption: GO terms were grouped in modules and might work in common biological processes. While C8orf**3**  LAProLncRs and their coexpressed genes with synergistic function in the neuroactive ligand‐receptor interaction pathwayCHRM1ADRA1AADRB2ADRB1EDNRBNMUR1PTGIRS1PR1RXFP1CALCRLVIPR1GRIA1GRIK4

Genes (705): A2M, ABCA3, ABCA6, ABCA8, ABCA9, ABHD11, ABI3BP, ACACB, ACADL, ACE, ACKR1, ACOXL, ACSM5, ACTN2, ACVRL1, ADAMTS1, ADAMTS8, ADAMTSL3, ADARB1, ADCY4, ADCY9, ADGRB3, ADGRF5, ADGRL2, ADH1B, ADHFE1, ADRA1A, ADRB1, ADRB2, AFAP1L1, AGA, AGER, AGRP, AGTPBP1, AHNAK, AKAP13, ALDH18A1, ALKAL2, ALOX5, ALOX5AP, ALPL, AMOTL1, ANGPT1, ANGPTL1, ANKRD44, ANLN, ANO2, AOC3, APBB2, APOBR, AQP4, ARAP3, ARHGAP24, ARHGAP28, ARHGAP31, ARHGAP44, ARHGAP6, ARHGEF15, ARHGEF26, ARHGEF6, ARMCX4, ASPA, ATIC, ATP13A4, ATP1A2, AURKB, B3GALNT1, BCHE, BCL2A1, BCL6B, BIRC5, BMPR2, BPNT1, BRIX1, BTK, BTNL9, BZW2, C14orf132, C17orf58, C1QB, C1QTNF7, C1orf115, C1orf162, C1orf53, C5AR1, CA3, CA4, CACNA2D2, CALCOCO1, CALCRL, CARD16, CASKIN2, CASP12, CASS4, CAT, CAV1, CAVIN1, CAVIN2, CBLC, CBX7, CCDC141, CCDC167, CCDC69, CCDC85A, CCL14, CCL23, CCM2L, CCN5, CCNB1, CCRL2, CCT3, CD2AP, CD300C, CD300LF, CD300LG, CD302, CD33, CD34, CD36, CD52, CD53, CD93, CDCA3, CDH5, CDKL1, CDO1, CEACAM4, CELF2, CENPA, CEP55, CFD, CFL2, CFP, CGNL1, CHAF1B, CHMP4C, CHRDL1, CHRM1, CKS2, CLDN18, CLDN3, CLEC12A, CLEC14A, CLEC1A, CLEC3B, CLIC5, CMTM2, CNRIP1, CNTFR, CNTN6, COA6, COL4A3, COL6A5, COL6A6, COLEC12, CORO2B, COX4I2, COX7A1, COXFA4L3, CPA3, CPED1, CREBRF, CRY2, CSRNP1, CSRP1, CXCR1, CXCR2, CYBRD1, CYP27A1, CYP4B1, CYYR1, DACH1, DAPK1, DAPK2, DARS2, DBNDD1, DCAF13, DCLK2, DCN, DENND3, DIO2, DIPK2B, DKK2, DLC1, DLL1, DNAAF9, DNASE1L3, DOCK4, DOK2, DPEP2, DPYSL2, DTYMK, DUOX1, DUOXA1, ECM2, ECSCR, EDNRB, EFCC1, EFEMP1, EIF2AK1, ELAPOR2, EMCN, EML1, EMP2, ENTREP1, EPAS1, EPB41L2, EPCAM, EPN3, ERG, ESAM, ESRP1, ETV1, EVI2B, EXOC3L1, F11, F12, FABP4, FAM107A, FAM110D, FAM13C, FAM162B, FAM167B, FAM184A, FAM241B, FAR2, FAT4, FCER1G, FCGR3B, FCN3, FERMT2, FEZ1, FGD3, FGD5, FGFR4, FGR, FHL1, FHL2, FHL5, FIBIN, FLI1, FMO2, FOXF1, FPR1, FRMD3, FRMD4B, FRY, FXYD1, FXYD6, GAB1, GALNT18, GANC, GAPDH, GAS6, GATA1, GATA6, GDF10, GFOD1, GGTLC1, GIMAP1, GIMAP4, GIMAP5, GIMAP6, GIMAP7, GIMAP8, GJA4, GJB3, GLDN, GLIPR2, GMFG, GOLM1, GPC3, GPD1, GPIHBP1, GPM6A, GPM6B, GPR146, GPT2, GRIA1, GRIK4, GRK5, GSTM5, GUCY1A2, GYPC, HBA1, HBB, HEG1, HIGD1B, HLA-E, HMGB3, HMGCLL1, HSD17B6, HSPA12B, HSPB2, HSPB7, HSPB8, HYAL2, IFT122, IGFBP3, IGIP, IGSF10, IL11RA, IL33, IL7R, INAVA, INMT, INPP5K, IQANK1, ITGA8, ITIH3, ITLN2, ITM2A, JAM2, JAM3, JCAD, JPH4, JPT1, JUP, KANK2, KANK3, KAT2B, KAZN, KCNT2, KDELR3, KIAA0040, KIAA0408, KIF17, KIF1C, KIF26A, KLF13, KLF9, KRT16, KRT18, KRT8, KRT80, KRTCAP3, LAMA2, LAMB3, LAMP3, LBH, LCN6, LDB2, LGI3, LGR4, LHFPL6, LILRA1, LILRA5, LIMD1, LIMS2, LMCD1, LMO2, LMOD1, LPL, LRP2BP, LRRC32, LRRC36, LRRC70, LRRK2, LRRN3, LTBP2, LTBP4, LTC4S, LYPD3, LYVE1, MACROD2, MAMDC2, MAP3K3, MAPK10, MARCO, MCEMP1, MCM4, MEFV, MFAP4, MFNG, MFSD2A, MGAT3, MGP, MIS18A, MISP, MMP19, MMRN1, MMRN2, MNDA, MOCS1, MPIG6B, MRC1, MRPL12, MRPL15, MRPL24, MRPS33, MS4A2, MS4A4A, MS4A7, MSR1, MSRB3, MTMR10, MUC4, MYCT1, MYH10, MYH11, MYL3, MYL9, MYLK, MYOZ1, MYZAP, MZT2A, N4BP2L1, NAALAD2, NATD1, NCF2, NCKAP5, NDRG2, NDRG4, NDST1, NECAB1, NFIX, NHSL2, NICN1, NLRC4, NME1, NMUR1, NOTCH4, NOVA2, NPM3, NPR1, NQO1, NUDT1, NUF2, NXPH3, ODAM, OIP5, OLFML1, OLR1, OSCAR, OTUD1, OVCH2, P2RY6, PABPC1, PAFAH1B3, PAK1, PALM2AKAP2, PALMD, PCDH12, PCDH15, PCDH17, PCDHGB7, PCDHGC3, PCLAF, PCP4, PDE2A, PDE5A, PDLIM2, PDZD2, PEAK1, PEAR1, PEBP4, PECAM1, PFKP, PHACTR1, PHACTR2, PID1, PIK3R5, PILRA, PIP5K1B, PKNOX2, PKP3, PLA2G4F, PLA2G5, PLAC9, PLEKHO2, PLLP, PLS1, PLSCR4, PMP22, PNPLA6, PPM1F, PPP1R14A, PPP1R14B, PPP1R16B, PRAM1, PRELP, PREX2, PRICKLE2, PRKCE, PRKCH, PRKG1, PRSS22, PRX, PSMG3, PTCRA, PTGES, PTGIR, PTPN21, PTPRB, PTPRH, PTRH2, PYCR1, PYCR3, PYGM, RAB25, RAC3, RAD51, RAI2, RALGPS2, RAMP2, RAMP3, RANBP3L, RAPGEF4, RAPGEF5, RASGEF1B, RASGRP4, RASIP1, RASL12, RASSF2, RBMS3, RCAN2, RECQL4, REM1, RETN, RGCC, RGS18, RGS9, RHBDL2, RHOD, RHOJ, RHOV, RHPN2, RIC3, RILPL2, RNF182, ROBO2, ROBO4, RS1, RSPO1, RTKN2, RXFP1, S100P, S1PR1, S1PR4, SACK1A, SACK1H, SAPCD2, SASH1, SCARF1, SCN4B, SCN7A, SCUBE1, SEC14L1, SEC14L6, SELENOP, SELP, SEMA3G, SEMA4B, SEMA5A, SEMA6A, SERPING1, SERTM1, SESN1, SFTPA1, SFTPA2, SFTPB, SFTPC, SFTPD, SFXN4, SGCA, SGCG, SH2D3C, SH3GL3, SHANK3, SHC3, SHROOM4, SIDT2, SIGLEC1, SIRPB1, SLC11A1, SLC19A3, SLC25A10, SLC25A37, SLC2A1, SLC39A4, SLC39A8, SLC46A2, SLC50A1, SLC52A2, SLC6A4, SLC7A5, SLC7A7, SLCO2B1, SLIT2, SLIT3, SMAD6, SMIM22, SMTNL2, SNRK, SNRPD1, SNRPE, SORBS1, SORBS3, SOSTDC1, SOX7, SPAAR, SPARCL1, SPI1, SPINT1, SPN, SPOCK2, SPTBN1, SRP9, ST6GALNAC6, ST8SIA6, STAC, STARD13, STARD8, STARD9, STX11, STX12, STXBP6, STYK1, SUSD2, SVEP1, SYN2, SYNC, SYNE1, SYNE3, SYNM, SYNPO, SYNPO2, SYT15, TACC1, TAL1, TAMALIN, TBX2, TBX3, TBX4, TBX5, TCF21, TEDC2, TEK, TENT5B, TFB2M, TGFBR2, TGM1, THBD, THEMIS2, THSD1, TIE1, TIMP3, TK1, TLCD1, TLR4, TM6SF1, TMED3, TMEM100, TMEM150B, TMEM177, TMEM182, TMEM204, TMEM273, TMEM33, TMEM47, TMEM9, TMOD1, TMSB15A, TMT1A, TNFRSF21, TNFSF12, TNNC1, TNS1, TNS4, TNXB, TOM1L2, TONSL, TPSAB1, TRIM31, TROAP, TRPV2, TSPAN18, TSPAN4, TTC28, TUBA1C, TUBB3, TWF1, TXNDC17, UBASH3B, UBE2T, UQCC2, USHBP1, VAMP2, VEPH1, VIPR1, VSIG4, VSIR, VSTM4, VWF, WASF3, WFDC1, WNT2B, WNT3A, WWC2, ZCCHC24, ZEB1, ZEB2, ZMYND15, ZNF106, ZNF540
Column: JCMM-23-5600-s006.xlsx-Sheet1-Coexpressed_Gene_Symbol
Caption: GEPIA CEGs ⋂ GEPIA DEGs) so as to separate differentially expressed CEGs (DECEGs) (Table **S4**)  Click here for additional data file

Paper: PMC6652661
